Paper: PMC10235539
Source: Rummagene, which extracts columns of genes from supplementary tables. Genes are given as human symbols even where the study used another organism, and not in the table's order.

Column: Table_1.DOCX-2-Cluster
Caption: Summary of interaction strength  Click here for additional data file
Genes (8): C12orf57, C2, C3, C4A, C5, C6, C7, C9

Column: Table_5.xlsx-Sheet2-Supplement_Table_S5_A_total_of_419_significantly_differentially_expressed_genes
Caption: A total of 419 significantly differentially expressed genes  Click here for additional data file
Genes (403): ABCG1, ACKR3, ADD3, ADH1B, AFF3, AGPAT2, AGT, AHNAK, AKAP12, ALDH1A1, ALDOA, AMD1, ANP32B, ANXA1, ARID5B, ARL6IP5, ARLN, ASAH1, ATP1A2, ATP5F1A, ATP5F1D, ATP5IF1, ATP5MC2, ATP5MJ, B2M, BCAN, BCAS1, BCAS2, BEX3, BHLHE40, BNIP3, BRI3, BTF3, BTG1, BTG2, C12orf75, C1QB, C1QC, CALR, CAPS, CAV2, CAVIN1, CCDC61, CCDC71L, CCN1, CCNI, CD300A, CD47, CD59, CD81, CD82, CD99, CDIPT, CDKN1C, CEBPB, CEBPD, CFD, CFH, CHCHD10, CHI3L2, CHN1, CHPT1, CITED2, CLNS1A, CNBP, CNP, CNPPD1, COL15A1, COL28A1, COL5A3, COMMD6, COMT, CORO1C, COX5A, COX7A2L, COXFA4, CRTAC1, CRYAB, CRYL1, CSNK2B, CTSB, CTSF, CTSL, CTSW, CXCL2, CXCL8, CXCR4, CYP27A1, CYSTM1, DAD1, DCN, DDIT3, DDX3Y, DERA, DHRS3, DHRS7, DIP2A, DNAJB11, DNAJB9, DSTN, DTHD1, DUSP1, ECH1, EEF1B2, EFHD1, EGR1, EID1, EIF3E, EIF3H, EIF3K, EIF4A3, EMP3, EPHX1, EPS8L2, ERP29, ETS1, ETS2, EWSR1, FABP4, FABP5, FAHD2B, FAM107A, FAM107B, FAM43A, FAU, FBN1, FGFBP2, FHL1, FKBP5, FKBP8, FLNA, FOS, FOSB, FOXO1, FTH1, GABARAPL2, GALNT15, GAPDHS, GBP2, GLUL, GNG11, GNG5, GOLGA4, GSTM3, GSTO1, GSTT1, GTF2B, GYPC, H2AC18, H2AX, HADHB, HEBP1, HES4, HHATL, HLA-B, HLA-DRB1, HLA-DRB5, HLA-E, HNRNPA3, HNRNPDL, HNRNPH1, HPDL, HPGD, HSP90B1, HSPA2, HSPA5, HSPA6, HSPB1, HSPD1, ICE2, ID2, ID3, ID4, IDI1, IER5L, IFI44L, IFI6, IFITM2, IFITM3, IFNG, IGBP1, IGFBP7, IGSF8, IL32, ILF3, IQCN, ITGAL, ITGB1BP1, ITM2B, JUNB, KCNJ13, KDM5A, KGD4, KLF4, KLF6, KLF9, LAPTM4A, LDHB, LDLR, LGALS1, LIMCH1, LIMD1, LITAF, LMNA, LMTK1, LPAR6, LRRC1, LSP1, LXN, LY6E, MAFB, MAGED2, MAL, MARCKS, MATN2, MATN4, MCL1, MDK, METRN, MGP, MGST3, MORF4L2, MPZ, MSMO1, MSR1, MT-ND2, MT-ND3, MT-ND4L, MT-ND5, MT1F, MT1G, MT1X, MT2A, MX1, MYADM, MYL9, NACA, NBL1, NCMAP, NDRG2, NDUFA2, NDUFA6, NDUFB4, NECAB1, NEGR1, NFATC1, NFATC2, NFIL3, NFKBIA, NFKBIZ, NFYB, NKG7, NPC1, NPC2, NQO2, NR4A1, NR4A2, NR4A3, NSA2, NTRK2, NXF1, OLFML2A, OSBP2, PA2G4, PARP8, PCOLCE, PCSK2, PDE4C, PDK4, PDLIM3, PDLIM5, PEBP1, PGGHG, PGM2L1, PHC2, PHLDA1, PHLDA2, PI16, PLAAT3, PLAT, PLEKHO2, PLP1, PLSCR1, PLTP, PNRC1, PPA1, PPDPF, PPP1CC, PPP1R2, PRDX1, PRDX2, PRDX5, PRR13, PRXL2A, PSMA7, PSMC5, PSMF1, PTGDS, QPCT, RAC1, RARRES1, RASD1, RASGEF1B, RBP4, RELB, RGCC, RNF168, RNH1, RPGR, RPL11, RPL14, RPL17, RPL19, RPL22L1, RPL23, RPL23A, RPL26, RPL29, RPL36AL, RPL6, RPL7A, RPS10, RPS13, RPS26, RPS3, RPS4Y1, RPS5, RTRAF, RWDD1, S100A1, S100A4, SAP18, SAP30, SEC11A, SELENOP, SEPTIN7, SERPINF1, SERPING1, SERPINI1, SERTAD1, SFRP5, SH3BGRL3, SIAH1, SIK1, SLC25A6, SLC66A2, SLCO4A1, SMAP2, SMIM1, SMOC2, SMOX, SMS, SNRNP70, SNTA1, SNX3, SOCS3, SORL1, SOX4, SPP1, SQSTM1, SRGN, SRP14, STMN1, SUB1, SYF2, SYNGR1, TAGAP, TARS1, TAX1BP3, TKT, TMBIM1, TMED10, TMEM140, TMEM59, TMSB10, TNFAIP3, TOMM7, TRIB2, TSC22D3, TSPAN11, TTR, TTYH1, TUBA1A, TUBA1B, TUBB2A, TUBB4B, TXNIP, TXNRD1, UBALD2, UCHL1, UQCRB, UQCRC2, VASN, VEGFB, VIM, XKR4, YBX1, YPEL3, ZBTB16, ZFAND5, ZFP36, ZFP36L1, ZNF331
